Source: Rummagene, which extracts columns of genes from supplementary tables. Genes are given as human symbols even where the study used another organism, and not in the table's order.

Genes (12): ACTB, BCL2L11, FOXO1, GAPDH, GATA3, INPP5D, KDR, KLF13, NOTCH1, PTEN, SOCS1, TBX21
Column: elife-76319-supp3.xlsx-mRNA_primers-Unnamed_1
Caption: Antibodies and primers are summarized in **Supplementary file 3**  Antibodies and primers.Specific primers for the detection of mRNA related with T cell functions are shown in orange and dendritic cell (DC) function-related miRNAs in blue. Housekeeping mRNAs are shown in grey

Paper: PMC9366747
